Paper: PMC13175998 (part 2 of 2)
Source: Rummagene, which extracts columns of genes from supplementary tables. Genes are given as human symbols even where the study used another organism, and not in the table's order.

Column: 428_2025_4158_MOESM3_ESM.xlsx-Compared_to_large_vessel_spots-Unnamed_1
Genes (2359): A2M, A4GALT, AAMP, AATF, ABCA1, ABCA10, ABCA6, ABCA8, ABCC9, ABCG1, ABHD14B, ABLIM3, ABTB1, ACAA1, ACACB, ACADVL, ACAP2, ACAP3, ACAT1, ACBD6, ACCS, ACE, ACIN1, ACKR1, ACOX1, ACTG1, ACTR10, ACTR1A, ACVR1, ACYP2, ADA2, ADAM10, ADAM19, ADAM33, ADAMTS1, ADAMTS4, ADAMTS9, ADAMTSL2, ADCY3, ADCY6, ADCY9, ADD3, ADGRE5, ADGRF5, ADGRG1, ADGRL2, ADGRL4, ADM, ADO, ADRA2A, ADSL, AFAP1L1, AFAP1L2, AFF1, AFF4, AGAP1, AGAP3, AGO1, AGO2, AGO3, AGPS, AGTPBP1, AHDC1, AHNAK, AIP, AKAP13, AKAP17A, AKAP8L, AKAP9, AKIP1, AKNA, AKR1A1, AKR1B1, AKT1S1, AKT2, AKTIP, ALDH16A1, ALDH3A2, ALDH9A1, ALG13, ALKBH7, AMBRA1, AMFR, AMOTL1, AMT, ANAPC2, ANAPC5, ANGPTL1, ANGPTL2, ANK2, ANKFY1, ANKH, ANKHD1, ANKLE2, ANKRD10, ANKRD11, ANKRD12, ANKRD13D, ANKRD17, ANKRD28, ANKRD29, ANKRD40, ANKRD50, ANKS1A, ANO1, ANPEP, ANTXR2, ANXA11, ANXA6, AP1B1, AP1M1, AP2A2, AP3D1, APBB2, APBB3, APEX1, APH1A, API5, APLNR, APMAP, APOD, APOE, APOL2, APOL3, APOLD1, APPBP2, APPL1, APPL2, ARAP1, ARFGEF1, ARGLU1, ARHGAP10, ARHGAP12, ARHGAP17, ARHGAP18, ARHGAP24, ARHGAP27, ARHGAP29, ARHGAP31, ARHGAP35, ARHGAP6, ARHGDIB, ARHGEF1, ARHGEF12, ARHGEF17, ARHGEF2, ARHGEF25, ARHGEF3, ARHGEF40, ARHGEF6, ARHGEF7, ARID1A, ARID1B, ARID4A, ARID4B, ARID5A, ARID5B, ARIH1, ARL10, ARL4C, ARL6IP4, ARMCX1, ARNT, ARPC4, ARPIN, ARRB1, ARRB2, ARRDC1, ARRDC3, ARVCF, ASAP1, ASH1L, ASH2L, ASMTL, ASPH, ASXL1, ATF2, ATF4, ATF6B, ATF7, ATF7IP, ATG101, ATG13, ATG16L2, ATG2B, ATG4B, ATN1, ATOSA, ATP11B, ATP2B1, ATP5F1B, ATP5F1D, ATP5IF1, ATP5MC2, ATP5MG, ATP6V0A2, ATP6V1A, ATP6V1B2, ATP8B1, ATP9B, ATRN, ATRX, ATXN2, ATXN3, AUTS2, AVL9, AVPR1A, AXL, AZI2, B2M, B3GAT3, BABAM1, BACH1, BAD, BAG6, BAHCC1, BAK1, BAP1, BAZ2A, BAZ2B, BBS2, BCAM, BCAR1, BCL10, BCL2L13, BCL3, BCL6, BCL6B, BCL7C, BEX4, BHLHE40, BHLHE41, BIN1, BIRC6, BLOC1S1, BLTP1, BLVRB, BMERB1, BMP1, BMP5, BNC2, BNIP3L, BOC, BOD1L1, BPTF, BRAT1, BRD1, BRD10, BRD2, BRD3, BRD4, BRF1, BRI3, BST2, BTAF1, BTBD3, BTF3L4, BTG1, BTN3A2, BUB3, C11orf68, C12orf57, C19orf25, C1QA, C1QB, C1QC, C1QTNF4, C1R, C1S, C1orf115, C1orf21, C21orf91, C2CD5, C3, C6orf120, C7, CABIN1, CACUL1, CALCOCO2, CALHM2, CALM3, CAMK1, CAMK2D, CAMK2N1, CAMKK2, CAMLG, CAND1, CAPN1, CARD19, CASC3, CASK, CASKIN2, CASP2, CASP4, CAT, CAV1, CAV2, CBFA2T2, CBFB, CBL, CBLB, CBX4, CC2D2A, CCDC102B, CCDC12, CCDC50, CCDC6, CCDC80, CCDC82, CCDC85B, CCDC88A, CCDC9, CCDC97, CCL14, CCM2, CCN5, CCNDBP1, CCNG2, CCNI, CCNL1, CCNL2, CCNQ, CCSER2, CD14, CD163, CD248, CD276, CD2AP, CD2BP2, CD320, CD34, CD36, CD4, CD40, CD44, CD46, CD63, CD68, CD74, CD81, CD93, CD99L2, CDC16, CDC25B, CDC34, CDC37, CDC42BPA, CDC42EP1, CDC42EP2, CDC42EP4, CDC42EP5, CDC5L, CDH11, CDH24, CDH5, CDIPT, CDK14, CDK16, CDK4, CDK5RAP3, CDK9, CDKN1B, CDKN2C, CDS2, CEBPB, CEBPD, CELF2, CENPT, CEP120, CEP350, CEP68, CERT1, CFD, CFDP1, CFH, CGGBP1, CHD1, CHD2, CHD3, CHD4, CHERP, CHKB, CHMP4A, CHRDL1, CHST1, CHST15, CHST7, CHTOP, CIAO1, CIC, CIITA, CIMAP1B, CIRBP, CITED2, CIZ1, CKLF, CKS1B, CLASP1, CLASRP, CLCN7, CLDN5, CLDND1, CLEC11A, CLEC1A, CLEC2B, CLIC1, CLINT1, CLIP2, CLK4, CLMN, CLPTM1, CLPTM1L, CLSTN3, CLTA, CMTM3, CMTR1, CNBP, CNDP2, CNN2, CNOT2, CNOT8, CNP, CNPPD1, CNPY3, CNRIP1, CNTRL, COA3, COL12A1, COL15A1, COL16A1, COL21A1, COL27A1, COL4A1, COL4A2, COL5A3, COL6A1, COL6A2, COL6A3, COLEC12, COLGALT1, COMMD5, COMMD6, COPRS, COPS2, COPS7A, COQ4, CORO1A, CORO1B, COX11, COX14, COX4I1, COX6A1, COX7A2L, COX7C, COXFA4L2, CPEB4, CPM, CPNE1, CPNE2, CPNE3, CPQ, CPSF6, CPSF7, CRABP2, CRAMP1, CRBN, CREB1, CREBBP, CREBL2, CREBRF, CREBZF, CREM, CRISPLD1, CRISPLD2, CRKL, CROCC, CRTAP, CRTC2, CRY2, CSAD, CSF1, CSF1R, CSGALNACT1, CSNK1E, CSNK2A2, CSPG4, CSTF2T, CTBP2, CTDNEP1, CTDSP1, CTDSP2, CTNNAL1, CTNNBIP1, CTNND1, CTSF, CTSH, CTSK, CTSL, CUEDC2, CUL3, CUL4A, CUL4B, CWC15, CWF19L2, CX3CL1, CXCL12, CXCL14, CXCR4, CXXC1, CXXC5, CYBA, CYBC1, CYBRD1, CYFIP1, CYGB, CYP7B1, CYS1, CYTH1, CYTH3, DAB2, DAP3, DARS1, DBP, DCAF12, DCAF5, DCAF7, DCAF8, DCHS1, DCLK1, DCN, DCP1A, DCTD, DCTN1, DCTN2, DCTN4, DDAH2, DDB1, DDHD2, DDIT4, DDR2, DDRGK1, DDT, DDX17, DDX27, DDX39A, DDX3X, DDX6, DEDD, DELE1, DENND11, DENND3, DENND4C, DENND5A, DEXI, DGCR2, DGKH, DGKZ, DGLUCY, DHPS, DHRS7, DHX15, DHX36, DHX38, DHX8, DIAPH2, DICER1, DIP2A, DIS3L2, DLC1, DLD, DLG1, DLG4, DLL4, DMTF1, DNAAF9, DNAJB1, DNAJB12, DNAJB2, DNAJC8, DNASE1L3, DNM1L, DNMT1, DNMT3A, DOCK1, DOCK11, DOCK4, DOCK6, DPP8, DPP9, DPT, DPYD, DPYSL2, DR1, DSE, DST, DTX3, DTX3L, DUS1L, DUSP11, DUSP16, DUSP22, DUSP6, DUT, DVL2, DYM, DYNC1I2, DYNC1LI2, DYNC2I1, DYNLL2, DYRK1A, DYRK2, DYSF, EBF1, EBF2, EBF3, ECH1, ECHDC2, ECI1, ECI2, ECM2, ECPAS, ECRG4, ECSIT, EDA, EDEM3, EDNRA, EEF1B2, EEF1G, EEF2, EEF2K, EEIG2, EFCAB14, EFEMP2, EFNA1, EFNB1, EGFL7, EGFL8, EGFR, EGLN1, EGLN2, EGR1, EGR3, EHBP1, EHD2, EHD4, EHMT1, EHMT2, EI24, EIF2B1, EIF2D, EIF3D, EIF3G, EIF3J, EIF3L, EIF4A3, EIF4B, EIF4E2, EIF4E3, EIF4EBP2, EIF4H, EIF5, EIF6, ELAVL1, ELF4, ELK4, ELL2, ELOA, ELP5, EMC4, EMCN, EML4, EMP1, ENDOD1, ENDOV, ENKD1, ENPEP, ENPP2, EP300, EPAS1, EPB41L1, EPB41L2, EPC1, EPC2, EPHA2, EPHX1, EPN2, EPS15, EPS15L1, EPS8, ERBIN, ERC1, ERCC1, ERCC6L2, ERF, ERGIC3, ERICH1, ERN1, ERO1A, ESD, ESYT1, ETFB, ETNK1, ETS1, ETS2, ETV3, EVA1B, EVL, EWSR1, EXD3, EXOC7, EZH1, F13A1, F3, FAAP20, FABP4, FADS2, FAM107A, FAM114A2, FAM120A, FAM13A, FAM13C, FAM193B, FAM241A, FAM43A, FAM53B, FAM90A1, FAT4, FBL, FBLN5, FBXL12, FBXL3, FBXL5, FBXO31, FBXO7, FBXW4, FBXW7, FCGRT, FDPS, FEM1B, FER, FGF7, FGL2, FHL2, FHL3, FHL5, FILIP1, FKBP8, FLII, FLRT2, FLT1, FMNL2, FNBP4, FNIP1, FOLR2, FOS, FOSB, FOSL2, FOXD4L5, FOXK1, FOXN2, FOXN3, FOXO1, FOXO3, FRMD4A, FRZB, FSCN1, FTH1, FTL, FUS, FXYD1, FYN, FZD4, FZD7, FZR1, GABARAP, GABBR1, GAK, GAS1, GATD1, GDI1, GFOD1, GFOD2, GGNBP2, GGT5, GHITM, GIGYF1, GIMAP1, GIMAP5, GIMAP6, GIMAP7, GIMAP8, GJC1, GLI3, GLRX5, GLYCTK, GNAI3, GNAQ, GNB2, GNB4, GNG2, GNS, GOLPH3, GPATCH2L, GPATCH8, GPBP1, GPBP1L1, GPC3, GPIHBP1, GPNMB, GPX3, GRB10, GRINA, GRIPAP1, GRK2, GRK5, GRSF1, GSDMD, GSN, GSTK1, GTF2F1, GTPBP6, GYPC, H1-0, H1-10, H1-2, H1-4, H2AJ, H3-3A, H3-3B, H6PD, HADHA, HAPSTR1, HBP1, HBS1L, HDAC5, HDAC6, HDAC7, HEBP1, HECA, HECTD1, HELZ, HERC3, HERC4, HERPUD2, HEXA, HEXIM1, HGSNAT, HIBADH, HIC1, HIGD2A, HIPK1, HIPK2, HIPK3, HLF, HM13, HMBOX1, HMCES, HMGN1, HMGN4, HNRNPA0, HNRNPA3, HNRNPC, HNRNPD, HNRNPDL, HNRNPF, HNRNPR, HNRNPUL2, HOMER3, HOOK3, HOXD8, HP1BP3, HRNR, HS6ST1, HSD17B11, HSD17B4, HSDL2, HSPA12B, HSPA1A, HSPB2, HTATIP2, HTATSF1, HTT, HYCC1, IARS2, ICAM2, IDH3G, IER2, IER5L, IFFO1, IFFO2, IFI16, IFIT3, IFITM2, IFITM3, IFNGR1, IGBP1, IGF1, IGF2R, IGFBP2, IGFBP3, IGFBP4, IGFBP6, IK, IKBKB, IKZF1, IL16, IL3RA, IL6, ILF2, IMMP2L, IMP3, INAFM1, INF2, ING4, INO80B, INO80E, INPP1, INPP5A, INPP5B, INPPL1, INSIG1, INTS1, INTS11, INTS15, INTS3, INTS4, INTS8, IP6K1, IP6K2, IPO5, IQCN, IQSEC1, IREB2, IRF1, IRF2, IRF2BP1, IRF2BP2, IRF3, IRF7, IRS2, ISLR, ITCH, ITGA1, ITGA6, ITGA7, ITGB1BP1, ITGB5, ITIH5, ITM2A, ITPKB, ITPKC, ITPRIP, ITPRIPL2, IVNS1ABP, IWS1, JADE1, JADE2, JAK1, JAM2, JAM3, JCAD, JDP2, JMJD1C, JOSD1, JUNB, JUP, KALRN, KANK2, KANK3, KANSL1, KANSL3, KAT2B, KAT5, KAT6A, KAT6B, KAT7, KATNAL1, KBTBD2, KCNE4, KCTD12, KCTD3, KCTD9, KDM2B, KDM3A, KDM3B, KDM5A, KDM5B, KDM5C, KDM6B, KHDRBS1, KHNYN, KIAA0040, KIAA1143, KIAA1217, KIDINS220, KIF16B, KIF26A, KIF3B, KIRREL1, KLF10, KLF11, KLF13, KLHDC10, KLHDC2, KLHDC4, KLHL21, KLHL22, KLHL24, KLHL5, KMT2A, KMT2B, KMT2C, KMT2D, KMT2E, KMT5B, KPNA1, KRT8, KSR1, LAMA2, LAMA5, LAMB2, LAMC1, LAMP2, LAMTOR1, LAMTOR4, LAP3, LAPTM4A, LARP4, LASP1, LBH, LBR, LCOR, LCP1, LDAF1, LDB1, LDB2, LDLR, LEMD2, LENG8, LEPROT, LETMD1, LFNG, LGALS1, LGALS3, LGALS3BP, LGALSL, LGI4, LGMN, LHFPL2, LHFPL6, LHX6, LIFR, LIMA1, LIMD1, LINGO1, LIPA, LIX1L, LLGL1, LMAN1, LMBRD1, LMF2, LMNB2, LMO4, LNPK, LONP1, LONP2, LONRF1, LOX, LOXL2, LPAR1, LPCAT4, LRCH1, LRCH3, LRCH4, LRP1, LRP3, LRP6, LRPPRC, LRRC14, LRRC40, LRRC47, LRRC8A, LRRC8C, LRRFIP2, LSM4, LSM7, LSP1, LSS, LUC7L, LUC7L2, LUC7L3, LUM, LY6E, LYST, LYVE1, LYZ, LZIC, LZTS2, MACROD1, MAF, MAFB, MAFF, MAGI1, MAGT1, MAML1, MAN1A1, MAP1A, MAP1LC3A, MAP1LC3B, MAP1S, MAP2K3, MAP2K7, MAP3K11, MAP3K20, MAP3K3, MAP4K4, MAP4K5, MAPK11, MAPK6, MAPK8IP3, MAPKAPK2, MAPKAPK5, MARCKS, MARCKSL1, MARK3, MAST4, MAT2A, MAVS, MAX, MBD2, MCC, MCF2L, MCM3, MCM3AP, MCM7, MCMBP, MCRIP1, MCTP1, MDK, MDM4, MEAF6, MECP2, MED13L, MED15, MED16, MED25, MED29, MEF2C, MEOX1, MEOX2, MEPCE, MESD, METTL15, MEX3D, MFN1, MFSD6, MGA, MGAT1, MGAT4A, MGAT5, MGMT, MGST2, MIB1, MIB2, MICA, MICOS10, MICU1, MIDEAS, MIDN, MIF4GD, MINK1, MITF, MLEC, MLF2, MLKL, MLLT6, MLPH, MMP14, MMP24OS, MOB3A, MOGS, MORC2, MORC3, MOSPD2, MOV10, MPEG1, MPHOSPH8, MPP1, MPRIP, MPV17, MRC2, MRGPRF, MRNIP, MRTFA, MS4A6A, MS4A7, MSL2, MSN, MSRA, MSX1, MT-ATP6, MT-CO2, MT-CO3, MT-CYB, MT-ND1, MT-ND2, MT-ND3, MT-ND4, MT-ND4L, MT-ND5, MT-ND6, MT2A, MTCL2, MTFR1L, MTG1, MTSS1, MTSS2, MXRA8, MYADM, MYC, MYCBP2, MYCT1, MYG1, MYH9, MYLIP, MYO10, MYO15B, MYO18A, MYO1B, MYO1E, MYO5C, MYO6, N4BP2L2, NAA38, NAB1, NAB2, NAGK, NAT14, NAV1, NBL1, NBR1, NCK1, NCK2, NCOA1, NCOA4, NCOR1, NDE1, NDFIP1, NDRG2, NDST1, NDUFA10, NDUFA3, NDUFB11, NDUFB5, NDUFC2, NDUFS2, NDUFS3, NDUFS4, NDUFS7, NDUFV1, NDUFV2, NECAP2, NEK6, NELFB, NELFCD, NENF, NES, NEURL1B, NF2, NFAT5, NFATC3, NFATC4, NFE2L2, NFIB, NFIC, NFIL3, NFIX, NFKB2, NFKBIZ, NFX1, NID2, NIN, NIPBL, NIPSNAP2, NLGN2, NLRC5, NOAZFP, NOB1, NOP53, NOP56, NOSTRIN, NOTCH1, NOTCH2, NOTCH3, NPC2, NPHP3, NQO1, NR1D1, NR1D2, NR2F2, NR3C1, NR4A1, NR4A3, NRARP, NRBP1, NRBP2, NRDC, NREP, NRN1, NRP1, NSA2, NSMCE4A, NT5C2, NT5DC2, NTMT1, NTRK2, NUDC, NUDT16, NUDT21, NUDT3, NUMA1, NUMBL, NUP107, NUP153, NUP85, NUPR1, NUS1, NXF1, NYNRIN, OAF, OAS2, OAZ2, OBSL1, OCIAD1, OGA, OGFR, OGFRL1, OGN, OGT, OLFM1, OLFML1, OLFML2A, OLFML2B, OLFML3, OPA1, OSBPL8, OSMR, OTULIN, OXA1L, P4HA1, P4HTM, PACSIN2, PAGR1, PAK2, PAN3, PARM1, PARP14, PAWR, PBX2, PBXIP1, PCDH12, PCDH18, PCF11, PCGF3, PCIF1, PCM1, PCMTD1, PCNX4, PCOLCE, PCSK5, PCSK7, PCYOX1, PDCD10, PDCD6, PDCL, PDCL3, PDE1A, PDE5A, PDE8A, PDGFA, PDGFB, PDGFD, PDGFRB, PDGFRL, PDHA1, PDIA5, PDK4, PDPR, PDXK, PDZD8, PEAK1, PEAR1, PELI1, PER1, PER2, PER3, PES1, PEX13, PEX2, PFAS, PFDN5, PFKFB3, PGAP3, PGD, PGF, PGGHG, PGLS, PGPEP1, PHACTR2, PHB2, PHC1, PHC2, PHC3, PHF12, PHF14, PHF20L1, PHF3, PHGDH, PHIP, PHKB, PHLDA1, PHLDB1, PHLDB2, PHYKPL, PI4KA, PI4KB, PICALM, PIK3C2B, PIK3CA, PIK3R1, PIKFYVE, PILRB, PIM3, PITPNC1, PJA2, PKP4, PLA2G12A, PLAC9, PLAGL1, PLAU, PLAUR, PLCG1, PLD3, PLEKHA4, PLEKHA5, PLEKHF1, PLEKHF2, PLEKHG1, PLEKHG2, PLEKHG5, PLEKHH2, PLEKHH3, PLEKHM2, PLEKHO2, PLK2, PLOD1, PLP2, PLRG1, PLSCR4, PLTP, PLVAP, PLXDC1, PLXND1, PMF1, PML, PMM1, PMP22, PMPCB, PNISR, PNKD, PNN, PNPLA7, PNRC1, PNRC2, PODN, POGK, POGLUT3, POGZ, POLDIP3, POLE4, POLG, POLG2, POLR1D, POLR2A, POLR2H, POSTN, POTEM, POU6F1, PPARG, PPFIBP1, PPIG, PPL, PPM1A, PPM1F, PPP1CA, PPP1CC, PPP1R10, PPP1R13B, PPP1R15A, PPP1R15B, PPP1R18, PPP1R35, PPP1R9B, PPP2R1B, PPP2R5A, PPP2R5D, PPP3CB, PPP3CC, PPP3R1, PPP4R2, PPP4R3B, PPP5C, PPP6C, PPP6R1, PPP6R2, PPT1, PPWD1, PQBP1, PRDM2, PRDX2, PRDX4, PREPL, PREX2, PRKAA1, PRKAB1, PRKACA, PRKCH, PRKD2, PRKD3, PRKDC, PRKG1, PRMT1, PRMT2IP, PRND, PRP4K, PRPF19, PRPF3, PRPF38A, PRPF38B, PRPF6, PRPF8, PRPSAP1, PRRC2B, PRRC2C, PRRT2, PRRX1, PRRX2, PSAP, PSIP1, PSKH1, PSMB8, PSMB9, PSMD3, PSMD9, PSME1, PSMG3, PSPC1, PTAR1, PTBP1, PTBP3, PTEN, PTGER4, PTGIR, PTK2, PTN, PTPA, PTPN12, PTPRK, PTPRM, PTPRS, PUF60, PUM1, PUM2, PWP1, PWWP2A, PXDN, PXN, PYM1, QKI, QRICH1, RAB13, RAB14, RAB35, RAB3IL1, RAB4A, RABGAP1, RABGAP1L, RACK1, RAF1, RALA, RALB, RALBP1, RALGAPA2, RALGDS, RAP2A, RAP2B, RAPGEF2, RAPGEF3, RAPH1, RARA, RARRES2, RARS1, RASA1, RASA2, RASA3, RASAL2, RASD1, RASIP1, RASL11A, RASSF1, RASSF2, RB1, RBCK1, RBL2, RBM14, RBM15B, RBM17, RBM25, RBM27, RBM33, RBM39, RBM42, RBM5, RBM6, RBMS3, RBX1, RC3H1, RCAN2, RCSD1, RELL1, REM1, RER1, RERE, RERG, RESF1, RETREG2, RETREG3, REV1, REXO1, RFLNB, RFTN1, RFTN2, RGCC, RGL1, RGL2, RGMA, RGS16, RGS3, RGS5, RHOG, RHOJ, RHOQ, RHOT2, RIC8B, RIF1, RIN2, RIN3, RIPK1, RMDN3, RMND5A, RNASE1, RNASE4, RNASEK, RNF10, RNF130, RNF146, RNF149, RNF152, RNF167, RNF185, RNF19A, RNF213, RNF220, RNF31, RNF40, RNF44, RNF5, RNF7, ROBO4, ROCK2, RORA, RPAIN, RPP21, RPTOR, RRAD, RRAGA, RREB1, RSF1, RSPRY1, RSRC2, RSRP1, RSU1, RTCA, RTF1, RUFY1, RUFY2, RUFY3, RUNX1, RUSF1, RXRA, RYBP, S100A13, S100A16, S100PBP, SAFB, SAFB2, SAMD1, SAMD4B, SAMHD1, SAP18, SAP30L, SART3, SASH1, SAT2, SCAF11, SCAF4, SCAF8, SCAMP2, SCAMP4, SCAND1, SCARB2, SCARF1, SCARF2, SCN4B, SCP2, SCPEP1, SCRIB, SCYL1, SDCBP, SDCCAG8, SDE2, SDF2, SDHA, SDR39U1, SEC11A, SEC14L1, SEC24C, SEC62, SEC63, SECISBP2, SELENBP1, SELENOF, SELENOH, SELENOP, SEM1, SEMA4C, SEMA5A, SEMA6A, SEMA6B, SENP2, SENP6, SEPTIN10, SEPTIN11, SEPTIN4, SEPTIN9, SERBP1, SERINC1, SERINC3, SERPINB1, SERPINF1, SERPING1, SERPINH1, SERTAD2, SESN3, SESTD1, SETD1B, SETD3, SETD5, SETDB1, SETX, SF3A1, SF3A2, SF3B1, SF3B3, SF3B5, SFMBT2, SFRP1, SGCE, SGK1, SGMS1, SH2B1, SH2B3, SH2D3C, SH3BGRL2, SH3BP5, SH3GLB2, SH3KBP1, SH3PXD2A, SH3PXD2B, SH3RF1, SHC1, SHFL, SHISA5, SIK2, SIK3, SIN3A, SIPA1, SIRT2, SIX5, SLBP, SLC12A7, SLC1A5, SLC20A1, SLC23A2, SLC25A24, SLC25A25, SLC25A36, SLC25A6, SLC27A3, SLC2A3, SLC2A4RG, SLC30A9, SLC35A4, SLC37A3, SLC38A2, SLC39A1, SLC39A13, SLC39A9, SLC3A2, SLC40A1, SLC4A1AP, SLC5A3, SLC75A1, SLC7A2, SLCO3A1, SLF2, SLFN11, SLFN5, SLIT3, SLTM, SMAD1, SMAD2, SMAD4, SMAD5, SMAGP, SMAP2, SMARCA2, SMARCC1, SMARCC2, SMARCD2, SMARCE1, SMC1A, SMC3, SMCHD1, SMDT1, SMG6, SMIM15, SMIM19, SMIM26, SMNDC1, SMPD4, SMS, SMTN, SNAI2, SNAP29, SNED1, SNRK, SNRNP200, SNRNP70, SNRPB, SNRPC, SNTA1, SNTB1, SNU13, SNX1, SNX14, SNX18, SNX2, SNX21, SNX3, SNX33, SNX4, SOCS3, SOCS6, SOD2, SOD3, SORBS3, SOS2, SOX13, SOX18, SOX4, SOX5, SOX7, SP1, SP110, SP3, SPAG9, SPARCL1, SPART, SPATA20, SPATS2L, SPECC1, SPEN, SPG7, SPI1, SPNS1, SPON2, SPPL2A, SPPL2B, SPRED1, SPRY1, SPRY2, SPRY4, SPTBN1, SPTLC2, SQSTM1, SRCAP, SREBF2, SRI, SRP19, SRP54, SRP68, SRPK2, SRPX, SRRM2, SRRT, SRSF3, SRSF4, SRSF5, SRSF8, SRSF9, SS18, SSBP2, SSBP3, SSBP4, SSPN, SSR2, ST3GAL1, ST3GAL2, ST6GALNAC6, STAB1, STAG1, STAG2, STARD13, STARD3, STARD9, STAT2, STAT5B, STAT6, STAU1, STAU2, STEAP4, STIM1, STK10, STK17B, STK4, STRN4, STX10, STX12, STX16, STX3, STX4, STX6, STXBP1, SUCLG1, SUDS3, SUGP2, SUGT1, SUMO2, SUN1, SUPT16H, SUPT5H, SUPT6H, SUSD6, SVEP1, SWAP70, SYAP1, SYF2, SYMPK, SYNE1, SYNE2, SYNE3, SYNGAP1, SZRD1, TAF11, TAF11L6, TAF11L8, TAF15, TAF1C, TAF7, TAOK2, TAOK3, TAP1, TAP2, TATDN2, TBC1D1, TBC1D10A, TBC1D10B, TBC1D14, TBC1D15, TBC1D16, TBC1D17, TBC1D2B, TBC1D5, TBCC, TBKBP1, TBL1XR1, TBX2, TCEA2, TCEA3, TCEAL8, TCF12, TCF25, TCF3, TCF4, TCF7L1, TEAD2, TEF, TELO2, TENT4A, TENT5A, TERF2IP, TFDP1, TFDP2, TFE3, TGFBI, TGFBR2, TGFBR3, THAP11, THBS4, THRA, THRAP3, THY1, TIAL1, TIMM13, TIMM44, TIMP3, TINAGL1, TINF2, TIPE1, TIPRL, TK2, TLE1, TLE5, TLK1, TM2D3, TM4SF18, TM7SF3, TMCO1, TMEM115, TMEM119, TMEM134, TMEM140, TMEM14C, TMEM176A, TMEM176B, TMEM179B, TMEM18, TMEM185A, TMEM204, TMEM219, TMEM245, TMEM273, TMEM35B, TMEM63A, TMEM64, TMEM68, TMEM98, TMF1, TMSB10, TMT1A, TMTC1, TMUB2, TMX2, TMX4, TNFAIP2, TNFAIP3, TNFRSF14, TNFRSF1A, TNFRSF1B, TNFRSF25, TNFSF10, TNFSF12, TNIP1, TNK2, TNKS, TNKS2, TNNT3, TNPO2, TNPO3, TNRC6A, TNRC6B, TNRC6C, TNS2, TNXB, TOB1, TOB2, TOGARAM1, TOMM20, TOMM40, TOMM7, TOP1, TOX4, TP53BP2, TP53I11, TP53I3, TP53INP2, TPGS1, TRA2A, TRA2B, TRAK1, TRAM2, TRAPPC12, TRAPPC4, TRAPPC5, TRIB1, TRIB2, TRIM25, TRIM26, TRIM27, TRIM38, TRIM4, TRIM44, TRIM56, TRIM8, TRIO, TRIP10, TRIP6, TRIR, TRMT112, TRPC4AP, TRPC6, TRPM4, TRPM7, TRRAP, TSC2, TSC22D4, TSHZ1, TSHZ2, TSKU, TSNAX, TSPAN11, TSPAN12, TSPAN13, TSPAN14, TSPAN15, TSPAN31, TSPAN4, TSPAN7, TSPYL1, TSR2, TSR3, TSSC4, TTC1, TTC28, TTC3, TTC7B, TTLL3, TTLL5, TUBGCP3, TUFM, TUSC3, TUT4, TUT7, TWF2, TXNDC12, TXNIP, TXNL1, TYK2, TYMP, TYROBP, U2SURP, UACA, UAP1, UBA2, UBA52, UBALD2, UBAP2L, UBB, UBE2E2, UBE2E3, UBE2G2, UBE2Q1, UBE2R2, UBE2Z, UBE3A, UBE4B, UBQLN2, UBR5, UBTD2, UBXN1, UCKL1, UHMK1, UNC50, UPF1, UQCR10, UQCRB, URI1, UROD, USF1, USP1, USP11, USP12, USP15, USP17L15, USP17L3, USP32, USP33, USP34, USP36, USP4, USP40, USP47, USP48, USP53, USP7, UTP23, UXT, VAMP2, VAMP3, VAMP5, VAPA, VASN, VASP, VCAM1, VCPIP1, VDAC2, VDAC3, VEGFA, VEZF1, VGLL4, VHL, VIRMA, VMA21, VOPP1, VPS11, VPS13B, VPS13C, VPS26A, VPS26B, VPS26C, VPS35L, VPS36, VPS37B, VPS41, VPS45, VPS4B, VPS52, VPS53, VPS72, VSIR, VSTM4, VWA1, WASF2, WASHC4, WASL, WBP1, WDFY1, WDFY2, WDFY3, WDR13, WDR20, WDR26, WDR33, WDR45B, WDR6, WDR74, WDR81, WDR83OS, WFS1, WIPF1, WIPI2, WLS, WNK1, WTIP, WWOX, WWP2, XAB2, XAF1, XRCC1, XRN2, YES1, YIPF4, YME1L1, YPEL3, YTHDC1, YWHAE, YY1, ZBTB1, ZBTB16, ZBTB20, ZBTB44, ZBTB46, ZBTB7A, ZC3H13, ZC3H15, ZC3H4, ZC3HAV1, ZCCHC24, ZCCHC3, ZDHHC17, ZEB1, ZEB2, ZFAND2B, ZFC3H1, ZFHX4, ZFP36, ZFP36L1, ZFP36L2, ZFP91, ZFR, ZFTA, ZFTRAF1, ZFYVE1, ZFYVE28, ZFYVE9, ZGPAT, ZHX1, ZHX2, ZHX3, ZKSCAN1, ZMAT2, ZMYM2, ZMYM4, ZNF106, ZNF148, ZNF205, ZNF22, ZNF24, ZNF251, ZNF263, ZNF264, ZNF292, ZNF316, ZNF32, ZNF33A, ZNF358, ZNF384, ZNF385A, ZNF394, ZNF410, ZNF423, ZNF428, ZNF436, ZNF460, ZNF462, ZNF496, ZNF503, ZNF512, ZNF532, ZNF568, ZNF595, ZNF609, ZNF638, ZNF644, ZNF652, ZNF655, ZNF703, ZNF704, ZNF768, ZNF783, ZNF800, ZNF83, ZRANB1, ZRANB2, ZSCAN30, ZSWIM9, ZYG11B, ZZEF1
